Paper: PMC5444600
Gene lists read by software from the paper's tables and supplementary files (Rummagene). Names were converted to human gene symbols, whatever the organism studied; row order is not kept.

Column: pgen.1006756.s011.docx-1-Unnamed_0
Caption: Total number of deaths and standardized mortality ratios (SMR) by 1% increase in the Native American (HGDP), Mapuche, Aymara, European and African ancestry proportions due to diseases of the digestive system.(DOCX)  Click here for additional data file
Genes (9): KRT80 KRT74 KRT76 KRT83 KRT85 KRT75 KRT82 KRT72 KRT81
